Paper: PMC13778276
Source: Rummagene, which extracts columns of genes from supplementary tables. Genes are given as human symbols even where the study used another organism, and not in the table's order.

Column: 41467_2026_78766_MOESM5_ESM.csv--protein
Genes (305): ACHE, AGER, AGRN, AGRP, ANGPT1, ANGPT2, ANXA1, ANXA5, APOE, AREG, ARSA, BACE1, BASP1, BDNF, BMP7, BST2, C1QA, CALB2, CALCA, CCL1, CCL11, CCL13, CCL14, CCL15, CCL16, CCL17, CCL19, CCL2, CCL20, CCL21, CCL22, CCL23, CCL24, CCL25, CCL26, CCL27, CCL28, CCL3, CCL4, CCL5, CCL7, CCL8, CD200, CD200R1, CD27, CD274, CD276, CD3E, CD4, CD40, CD40LG, CD46, CD63, CD70, CD80, CD83, CD93, CEACAM5, CHI3L1, CHIT1, CLEC4A, CNTF, CNTN2, CRH, CRP, CSF1, CSF1R, CSF2, CSF2RB, CSF3, CSF3R, CST3, CST7, CTF1, CTLA4, CTSS, CX3CL1, CXADR, CXCL1, CXCL10, CXCL11, CXCL12, CXCL13, CXCL14, CXCL16, CXCL2, CXCL3, CXCL5, CXCL6, CXCL8, CXCL9, EGF, ENO2, EPO, FABP3, FASLG, FCN2, FGF19, FGF2, FGF21, FGF23, FLT1, FLT3LG, FLT4, FOLR1, FTH1, FURIN, GDF15, GDF2, GDI1, GDNF, GFAP, GOT1, GRN, GZMA, GZMB, HAVCR1, HBA1, HGF, HLA-DRA, HTT, ICAM1, ICOSLG, IFNB1, IFNG, IFNL1, IFNW1, IGF1R, IGFBP7, IKBKG, IL10, IL10RB, IL11, IL12B, IL12RB1, IL13, IL13RA2, IL15, IL15RA, IL16, IL17A, IL17B, IL17C, IL17F, IL17RA, IL17RB, IL18, IL18BP, IL18R1, IL19, IL1B, IL1R1, IL1R2, IL1RN, IL2, IL20, IL22, IL24, IL27, IL2RA, IL2RB, IL32, IL33, IL33R, IL34, IL36A, IL36B, IL36G, IL3RA, IL4, IL4R, IL5, IL5RA, IL6, IL6R, IL6ST, IL7, IL7R, IL9, IRAK4, KDR, KITLG, KLK6, KLRK1, KNG1, LAG3, LAMP3, LCN2, LGALS9, LIF, LILRB2, LTA, MAPT, MDH1, MERTK, MICA, MICB, MIF, MME, MMP1, MMP12, MMP3, MMP8, MMP9, MPO, MSLN, MUC16, NAMPT, NCR1, NEFH, NEFL, NGF, NPTX1, NPTX2, NPTXR, NPY, NRGN, NTF3, OSM, OSMR, PARK7, PDCD1, PDCD1LG2, PDGFA, PDGFB, PDGFRB, PDLIM5, PGF, PGK1, POSTN, PRDX6, PSEN1, PTN, PTX3, REST, RUVBL2, S100A12, S100A9, S100B, SAA1, SCG2, SDC1, SELE, SELP, SFRP1, SFTPD, SIRPA, SLAMF1, SLIT2, SMOC1, SNAP25, SNCA, SNCB, SOD1, SPP1, SQSTM1, TAFA5, TARDBP, TEK, TGFB1, TGFB3, THBS2, THPO, TIMP1, TIMP2, TIMP3, TLR3, TNF, TNFRSF11A, TNFRSF11B, TNFRSF13B, TNFRSF13C, TNFRSF14, TNFRSF17, TNFRSF18, TNFRSF1A, TNFRSF1B, TNFRSF21, TNFRSF4, TNFRSF8, TNFRSF9, TNFSF10, TNFSF11, TNFSF12, TNFSF13, TNFSF14, TNFSF15, TNFSF18, TNFSF4, TNFSF8, TNFSF9, TREM1, TREM2, TSLP, UCHL1, VCAM1, VEGFA, VEGFC, VEGFD, VGF, VSNL1, VSTM1, WNT16, WNT7A, YWHAZ

Column: 41467_2026_78766_MOESM6_ESM.csv--features
Genes (146): ACHE, AGER, AGRN, ANGPT1, BACE1, C1QA, CALCA, CCL1, CCL14, CCL17, CCL19, CCL2, CCL23, CCL25, CCL27, CCL28, CCL7, CCL8, CD200R1, CD274, CD276, CD3E, CD4, CD46, CD93, CLEC4A, CNTN2, CSF1R, CSF2, CTF1, CX3CL1, CXCL1, CXCL11, CXCL12, CXCL13, CXCL5, CXCL8, CXCL9, EPO, FABP3, FASLG, FCN2, FGF23, FLT3LG, FOLR1, FURIN, GDI1, GFAP, GOT1, GZMA, HLA-DRA, ICAM1, ICOSLG, IFNG, IGF1R, IGFBP7, IKBKG, IL10, IL10RB, IL12RB1, IL13, IL15RA, IL16, IL17B, IL17RA, IL17RB, IL18R1, IL1B, IL1R1, IL1R2, IL2, IL20, IL24, IL2RB, IL33, IL33R, IL36A, IL36B, IL3RA, IL4, IL4R, IL5, IL6, IL7R, IL9, KITLG, KLK6, KLRK1, KNG1, LAG3, LAMP3, LIF, LILRB2, LTA, MAPT, MERTK, MME, MMP3, MSLN, NCR1, NEFH, NEFL, NGF, NPTX1, NPTXR, NPY, NRGN, NTF3, OSMR, PGK1, POSTN, PTX3, S100A9, S100B, SAA1, SDC1, SELE, SFRP1, SFTPD, SMOC1, SNCB, SPP1, TAFA5, TEK, TGFB3, TIMP1, TIMP2, TLR3, TNFRSF18, TNFRSF21, TNFSF10, TNFSF11, TNFSF12, TNFSF15, TNFSF4, TNFSF9, TREM1, UCHL1, VCAM1, VEGFA, VGF, VSNL1, VSTM1, WNT16, WNT7A, YWHAZ

Column: 41467_2026_78766_MOESM7_ESM.csv--Protein
Genes (258): ACHE, AGER, AGRN, AGRP, ANGPT1, ANGPT2, ANXA1, ANXA5, APOE, AREG, ARSA, BACE1, BASP1, BMP7, BST2, C1QA, CALB2, CALCA, CCL1, CCL14, CCL15, CCL16, CCL19, CCL20, CCL21, CCL23, CCL24, CCL25, CCL27, CCL28, CCL5, CCL7, CCL8, CD200, CD200R1, CD27, CD274, CD276, CD3E, CD4, CD40, CD46, CD63, CD70, CD80, CD83, CD93, CEACAM5, CHIT1, CLEC4A, CNTF, CNTN2, CRH, CSF1, CSF1R, CSF2RB, CSF3, CSF3R, CST3, CST7, CTF1, CTLA4, CTSS, CXADR, CXCL11, CXCL12, CXCL13, CXCL14, CXCL16, CXCL2, CXCL3, CXCL5, CXCL6, CXCL9, DDC, EGF, ENO2, EPO, FABP3, FASLG, FCN2, FGF19, FGF21, FGF23, FLT3LG, FLT4, FOLR1, FTH1, FURIN, GDF2, GDI1, GDNF, GOT1, GRN, GZMA, GZMB, HAVCR1, HBA1, HGF, HLA-DRA, HTT, ICOSLG, IFNA2, IFNB1, IFNL1, IFNW1, IGF1R, IGFBP7, IKBKG, IL10RB, IL11, IL12B, IL12RB1, IL13RA2, IL15RA, IL17B, IL17C, IL17F, IL17RA, IL17RB, IL18BP, IL18R1, IL19, IL1R1, IL1R2, IL1RN, IL20, IL22, IL24, IL27, IL2RA, IL2RB, IL32, IL33R, IL34, IL36A, IL36B, IL36G, IL3RA, IL4R, IL5RA, IL6ST, IL7R, IRAK4, KITLG, KLK6, KLRK1, KNG1, LAG3, LAMP3, LCN2, LGALS9, LIF, LILRB2, LTA, MAPT, MDH1, MERTK, MICA, MICB, MIF, MME, MMP1, MMP12, MMP3, MMP8, MMP9, MPO, MSLN, MUC16, NAMPT, NCR1, NEFH, NEFL, NPTX1, NPTX2, NPTXR, NPY, NRGN, NTF3, OSM, OSMR, PARK7, PDCD1, PDCD1LG2, PDGFA, PDGFB, PDGFRB, PDLIM5, PGK1, POSTN, PRDX6, PSEN1, PTN, PTX3, REST, RUVBL2, S100A9, S100B, SAA1, SCG2, SDC1, SELE, SELP, SFRP1, SFTPD, SIRPA, SLAMF1, SLIT2, SMOC1, SNAP25, SNCA, SNCB, SOD1, SPP1, SQSTM1, TARDBP, TGFB1, TGFB3, THBS2, THPO, TIMP1, TIMP2, TIMP3, TLR3, TNFRSF11A, TNFRSF11B, TNFRSF13B, TNFRSF13C, TNFRSF14, TNFRSF17, TNFRSF18, TNFRSF1A, TNFRSF1B, TNFRSF21, TNFRSF4, TNFRSF8, TNFRSF9, TNFSF10, TNFSF11, TNFSF12, TNFSF13, TNFSF14, TNFSF15, TNFSF18, TNFSF4, TNFSF8, TNFSF9, TSLP, UBB, UCHL1, VEGFC, VGF, VSTM1, WNT16, WNT7A, YWHAG, YWHAZ
